Paper: PMC9704047
Source: Rummagene, which extracts columns of genes from supplementary tables. Genes are given as human symbols even where the study used another organism, and not in the table's order.

Column: NIHMS1846970-supplement-4.xlsx-Recoding_sites-Unnamed_1
Caption: hiPSC-derived neurons (day 77), which illustrate editing levels comparable with those during fetal development (**Table S3**)
Genes (31): CYFIP2, PDZD7, GRIA4, TMEM63B, ANKDD1A, GRIK2, ZNF626, GRIA3, GABRA3, COPA, UQCRHL, ZNF669, IGFBP7, ZDHHC11, TOP6BL, FLNA, FLNB, PRH1-TAS2R14, SNX2, NEIL1, ZNF91, EEF1AKMT2, ASIC1, SRP9, CADPS, CCNI, RERE, SON, BLCAP, GRIA2, GRIK1

Column: NIHMS1846970-supplement-3.xlsx-Exprs_vs_edit-Gene
Caption: 274 prenatally (“prenatal biased”), and 1,623 were constant (“unbiased”) across cortical development (Figure 3B; **Table S2**)
Genes (958): LRRFIP2, LRP1B, FAM163B, CDS2, TGOLN2, ZNF382, ASXL3, ZC3H14, UNC5D, MCUR1, ZNF121, FADS1, SPTBN1, SF3B3, XIAP, PEX1, CNOT12, FAF1, PHF14, RPE, TTLL7, GPX4, KIF3A, RPL7L1, CEP97, ZNF621, DPY19L4, DNAH10, TUSC3, MCM3AP, PSMB2, TENM2, ZNF224, TBL1XR1, INIP, COPA, TTC28, ACSL6, MON2, TRIM9, FCF1, KAZN, SLC9A7, METTL2B, PPM1K, LRIG2, CHKA, PPP6R3, ADAM19, DHX9, ZNF780B, MEF2C, LSM11, EIF4E, MAP4K3, TUBA1B, CANX, ZNF714, ZNF136, PNPLA3, ZNF429, ZNF708, ATG14, ZNF91, LDLRAD4, TRMT13, CBFA2T2, APAF1, SLC16A7, NAV2, DNM1L, ZNF154, NELL2, SETBP1, ZNF461, KAT8, PHTF1, PMS2, SANBR, RUNX1T1, FAM13C, KIAA1586, TOR1AIP2, RPL31, MCU, MEGF8, WDR20, ZNF69, MAP4K5, SRGAP1, PANK3, GSTA4, GRSF1, FLNA, CELF2, HIVEP2, PCMTD1, ZNF320, TRAF6, ADCY2, SAR1A, SYAP1, PNISR, FGF12, RAD1, CNR1, TCP11L1, KLF7, SSR3, INTS7, POFUT4, METTL6, CERS4, SERHL2, SYNRG, MDM4, ATP1A2, NDUFB1, ENOX1, KRR1, TNPO1, WIPF2, PBX1, PHACTR1, GCDH, TCF4, MAGI2, ZDHHC11, TIPE1, N4BP2L2, RPAIN, DCAF16, PAXBP1, MGAT4A, LANCL2, TPPP, BRI3BP, SNX1, CCSER2, UGGT1, KRIT1, ENAH, SLC35A3, HAVCR2, CRLF3, ZNF234, VASH1, BTBD9, RSL1D1, RPL15, PEX13, ICE2, AGTPBP1, CRIPT, ZNF568, SKI, FKBP3, DYNC1I1, SMG5, MCM4, NUP58, ZFAND3, CDKL1, ACTB, MAP1B, GGCX, MRPS21, CMC2, NHSL1, RPA3, COX18, MAP4K4, ABI1, PRORP, FGF14, AUTS2, ZNF460, LRRC57, GPCPD1, UCHL1, ARL10, EEF2K, DDX42, HP1BP3, ATM, ZNF43, HLTF, ERBB4, HPCAL4, AP3S2, IRAK1BP1, SLC35E3, ENSA, RTL6, SPAG9, ATF7IP, DYNC1I2, CNTN1, MEAF6, NOP58, ZNF587, THOC5, BDH1, CTNNA2, DGKI, PGAM5, NBEA, LYN, ANKRD17, TUBG2, ZFP30, ZNF638, BCAS4, SON, SIK2, CLASP1, PUM2, RPL13, NRG3, GABRA3, DOCK4, MTCL2, RAB11FIP3, PGS1, ZBTB25, TOP3A, ARHGAP20, RER1, NF1, CDK9, MRTO4, ZNF326, DFFA, NABP2, IGF1R, OGA, ZNF555, BRINP3, ZNF791, PHACTR4, PARVB, LSAMP, SLITRK5, TYW2, TRIM2, SLC35E1, DCBLD1, ARHGEF6, AKR7A3, ZNF529, AKAP5, NDUFS1, PGPEP1, GRIA2, ANKRD46, DEPTOR, ZNF517, GRIK2, KCNQ5, ZNF578, CCDC88A, USP15, NFX1, MECR, SPIN1, PNMA8A, MFN1, PDE12, TSLIG3C, PDP2, ELAPOR1, NFATC2, ZNF397, PCGF3, RFX3, KATNBL1, TRMT9B, MAGT1, EIF2AK2, AEBP2, ANKRD10, MPPED2, RPS3A, EPHA6, ZNF124, KNOP1, CDK13, CSMD1, SUN1, GFPT1, CACNA1C, ANK2, PLEKHD1, ZNF337, N4BP2, COA7, ACOX1, KBTBD6, TRUB2, TANGO2, FBXL18, GLRB, PCDH9, RIF1, ZSCAN30, YARS2, ZNF623, PFAS, CACNA2D1, ILDR2, MFAP3, CPNE1, ATP1B3, PLEKHA5, GTF2F1, SEMA6D, SLC30A4, TIAL1, TRIM65, RPL23, DCTN5, ODF2L, ABI2, EXOSC6, ZSCAN21, RRAGD, KIF5A, CACNG8, DHFR, CADM2, ZNF706, ZBED8L, SDHC, NMT2, ZNF264, BOK, KCND2, GATD1, NICN1, WDR33, KIDINS220, RNF130, SLC35E2B, TLK2, ARNT, SHLD2, BMPR1A, CELF1, CS, RPL30, POLR1B, RBM5, ARSA, CBX5, RPS29, GRK3, ANKDD1A, MFSD12, ZBTB24, WNK2, ANAPC16, ADD2, RABGEF1, FAT3, SOBP, AFF3, FLRT2, ZNF140, MAPRE1, SERINC1, RNF149, POGZ, MICU2, SLC16A4, UBB, VPS29, UBXN2A, UBC, DRAXIN, RAB2B, NBPF10, SERBP1, COQ4, SUGT1, CCNYL1, STAG3, RGS7, SOWAHB, METTL2A, PDE4B, GTF2H1, SOX5, RPL34, SHISA9, NUP93, NLK, FXR1, LYRM7, CES4A, ACBD7, SYT11, CHCHD7, DNM1, CLPB, RPL37, ZNF277, FMNL2, PPP2R2B, ELMOD1, MYT1L, LGALS8, HSPD1, SHTN1, RNF24, ZNF83, STK4, MPRIP, RAB15, GNL3L, MSANTD3-TMEFF1, SEC61A2, CADPS, TRIM69, DPY19L2, FTL, PPP1R12B, RABGAP1, ACOT9, MCL1, CSAD, LZIC, ATPSCKMT, VHL, XRCC5, EIF2S3, TSC22D1, WDR73, PAICS, FRMD4A, NKAIN2, SPTBN2, EIF2B1, C2CD5, GON4L, CAND1, MLLT3, NAP1L1, IQCJ-SCHIP1, UGGT2, SEMA6A, IFT22, RPL27A, SLC25A29, FBXL20, GPSM2, JMJD1C, ZNF607, SNRPD3, AHR, RPP14, XTBD1, RCBTB1, UBXN7, GINM1, DUSP18, PXMP4, ARIH1, MSRA, RRP36, ABCA5, ELP2, NOP53, GNG4, ZNF14, MYO10, GTF2H3, CENPV, FYTTD1, TMEM108, ERC1, AKAP12, ZNF418, SLC8A1, RBM39, UBXN4, DSEL, SLC4A8, RPS20, MATR3, NPM2, COX7B, ZNF566, BCAR3, MRPS30, PPP3CA, ANKRD12, NBEAL1, MAPK8, PTPRN2, DLGAP1, BAZ2B, ADGRB3, ZNF324B, CADM1, CEP78, DZIP1, NFIA, GRM7, ZC3H12D, GNE, HYCC2, SFT2D2, AMZ1, PCDHGA1, ZNF250, CEP170, GRIA4, UQCRHL, CCSER1, GOLGA3, ZNF254, LRRC7, HERC1, KLHL11, TMEM50B, MRPL52, MRI1, TRMT10B, KHDRBS2, DPP10, SLC35D4, TSPAN14, SEC61A1, PCSK7, AP5B1, ZNF717, HMGCR, ZNF562, SLC12A6, SOAT1, GPHN, VPS53, BDP1, ATRNL1, MCRIP1, KIF5C, ABL2, FAABTP, RALYL, NXPE3, RBM3, RALGAPA1, ZNF875, AKT3, ZNF280D, LCA5, RTN4, IFNAR1, FGF13, SSBP2, RPL14, GATC, MED28, ZC2HC1A, GTF2IRD2, SCD, MTCL3, ZNF737, EIF3F, ADAR, SVOP, PPM1L, KCNJ6, PTPRZ1, SLC25A23, NBPF14, LYRM2, ZNF570, MVD, ZNF483, RPL27, SNRNP27, PCCB, TMPO, SYCP2, ICA1L, IQCB1, KCNV2, ZNF786, SNX2, CRK, APOOL, UBE2B, GTF2H5, RNFT2, OSTM1, IFNAR2, PLXNA4, PRPSAP1, NCAM2, EIF3I, TOR1B, TIMM10B, GFOD2, CDH2, MED13L, ZNF839, UBE2D3, VKORC1L1, NUDT10, ZNF641, CTBP2, ZNF586, RPL28, ZNF431, CC2D1B, ARHGAP21, RAB11FIP4, NCAM1, ZNF724, E2F7, NIN, SCAI, KLC1, GTPBP10, ZNF84, RPS19, DIP2C, RFPL1, SLC20A2, NUP88, GPLD1, SEPTIN11, BPNT1, KMT2E, SENP6, PRKAR2A, ACER3, ZNF639, KIF3B, TMOD3, RBSN, NRXN1, ZNF160, SYT1, NUP43, NUDCD3, KIAA1143, LSS, XKR6, AGO3, KANSL3, MGAT4C, GMPS, LDB2, WHAMM, RBM4B, UGCG, LARS1, GABRB3, PAFAH1B1, CEP89, APP, USP47, VPS4A, FADS2, CFLAR, GCFC2, FBXL4, SATB2, ZNF528, RSPH3, ZNF398, STAU2, KLHL23, SDC3, GPN2, MTF2, CPE, ZNF527, CENATAC, SLC25A3, AMD1, ZYG11B, NDUFV3, ATG12, ARL16, UPF3A, NLGN1, ZSWIM6, ACTG1, GTF3C6, MASP2, ZNF226, CLPX, NRXN3, CCNH, PCDHB11, TMEM117, SPRYD7, RIMS1, STX2, PPM1B, NEFH, CEP104, XPOT, ANKRD36C, NEGR1, ZNF141, ZNF329, MARK1, AK3, ORC2, SLC25A16, PVR, NTM, ZNF184, POLR1E, METTL16, NCOA1, TMTC1, ARPP21, PANK2, IL17RB, HOOK3, GPATCH2L, EXT2, ZBTB37, HAUS2, GDAP1, DCTN6, TFDP2, CBR4, CLASP2, RGS10, TERF2, LIMCH1, SLC44A5, ZNF514, POLR1A, ZNF394, GRIN2B, CCNI, CD46, MPV17L, MBD5, PDE4D, PLEKHG2, FTO, NOL9, ZNF557, TMEM130, CWF19L1, PSMD12, DRG1, RPAP2, PURG, MAVS, SCN3B, NUP155, CHTOP, ARL17B, GJC1, TIMM50, GNPAT, TXNDC15, MRPS11, PRKCSH, MTPAP, PPIA, ZNF554, ATP9A, RBBP4, ZNF573, PTPRD, PSPC1, YIPF4, CYFIP2, ANK3, TENM4, TAF13, ITGAV, MED21, SRRM4, FAM184B, ERC2, ADAM22, TAFA1, WDR12, ZNF135, RERE, VPS41, RBM28, AZI2, ZNF804A, TAF1D, WDR86, MDM2, BLCAP, ZNF432, AASS, RBBP9, ZC3H12A, KCNH7, FAM120B, KHDRBS3, FRMD5, NEIL1, DMAC2L, EFNA5, ZDHHC15, POM121, LLPH, GDPD1, ATP6V0A1, MPHOSPH8, NTRK2, ZNF439, HNRNPLL, ATXN3, HSF2, SLC68A1, RPL37A, SPCS3, DNAJC24, DDX19A, TMEM14A, TNRC6A, MSANTD4, GSR, NAA16, DCAF11, RHOA, TASOR, SNRPD1, APPL2, SAMD5, AP1M1, PHAX, ZNG1B, SGTB, ACTR8, SRP9, FNBP1L, FAM120AOS, CENPC, ANKRD36, TMEM132B, RASA1, UNC79, L2HGDH, PDE1A, KIF1B, MAPKAPK5, ZNF765, ASH1L, ANKS1B, GPM6A, EIF3M, AP4S1, FZD3, BLTP1, SYNCRIP, H2AZ2, ZNF611, ZDHHC20, RTN1, CTSB, TOM1L1, COL4A2, PEX26, ZNF793, ZFP14, GRM5, ZNF688, H2AC21, EXOSC2, GAS7, NEDD4L, RSPRY1, SLC35F5, ANKRD42, WSB1, ZNF445, CDH11, ZNF383, LONP2, USP34, CEBPZOS, GRIP1, IGFBP7, ADNP, RFC2, MED18, TADA2A, PIP5K1C, RNF135, ZNF440, VEZF1, MARK3, ZNF283, ANAPC5, PTEN, MYL6, TPK1, GRIA1, PFDN5, CTTNBP2, LRP8, LNPK, GRB2, CEP70, POLR2J2, GRIA3, CYCS, CRCP, NALF1, DTWD1, TUBA1A, OSBPL6, SRFBP1, GNB4, DLG2, ZNF16, PGGT1B, NASP, MAP2, ZEB2, POMK, SLC33A1, R3HDM1, SLAIN1, PRIM1, OSGEP, DSCAM, CTNND2, FAM20B, STAM, GGA2, HNRNPC, GK5, POLR2D, ZNF626, ZNF138, ZNF669, ZNF738, LRRTM4, RBFOX1, DMTF1, UBE3A, GPR153, DHTKD1, ZNF814, ALDH6A1, ROBO2, ZNF608, FRRS1L, MRPL42

Column: NIHMS1846970-supplement-3.xlsx-Validation_in_hiPSCs_and_aging-Unnamed_2
Caption: 274 prenatally (“prenatal biased”), and 1,623 were constant (“unbiased”) across cortical development (Figure 3B; **Table S2**)
Genes (403): PRXL2A, SPAG9, RPL37, CRCP, NEIL1, KIF3A, KIF5A, HAPSTR1, TTLL7, CENATAC, FAABTP, AMZ1, SLC35E2B, RHOA, CWF19L1, ZFP14, VHL, DNAH10, FBXL18, CYFIP2, ANAPC5, AMD1, TADA2A, MDM4, ZDHHC20, PCGF3, TOR1B, PCMTD1, KATNBL1, SSBP2, VPS41, POLR2D, RPL34, RPL15, STAG3, NICN1, HOOK3, CHKA, GCFC2, BKGD, GRK3, MCRIP1, SLC12A6, ANKRD10, C22orf23, MECR, TAF13, TXNDC15, TRAF6, ARPIN, NDUFV3, TOP6BL, MARK3, SLC9A7, MTPAP, GSR, LZIC, APOOL, ZNF738, DDX19A, GATC, ZNF724, POLR1E, RFC2, SCD, ZNF514, NBPF10, ZYG11B, ZNF875, ZNF69, WIPF2, LYRM2, EXOSC2, IFT22, SNRPD1, SHLD2, CEP97, CSAD, DPY19L4, GTF2H5, ZNF623, TRIM69, RBBP4, EIF3M, SVOP, CPNE1, ZNF559, ZNF283, SLC25A29, EIF2B1, PSMB2, SOWAHB, BPNT1, DCTN5, PMS2, ZNF555, TMOD3, MPHOSPH8, MCM4, ZNF329, MICU2, ATM, MCUR1, ZNF141, CDKL1, ZNF397, GTF2H3, KIAA1586, UCHL1, HP1BP3, ANKRD36C, MPRIP, DHFR, AP3S2, STK4, ZNF324B, DNAJB4, FKBP11, DOP1B, LRIG2, CLASP2, GJC1, SLC33A1, RBBP9, CELF1, PNMA8A, SPRYD7, SLC35D4, NABP2, RAB2B, ZNF234, XRCC5, TSLIG3C, CACNG8, TIMM29, SON, ZNF154, ZNF461, CBFA2T2, TMPO, SLC30A4, EIF4E, GDPD1, MED28, PEX26, ZNF557, UBXN7, RPL7L1, C2orf68, PPM1B, RPL23, GON4L, RPL30, AP5B1, PGAM5, SDHAF4, ZNF43, RPL14, GMPS, GNE, MRPS11, CLPX, ZNF655, HAVCR2, ZNF841, TRMT9B, CYCS, CTSB, ZNF506, SLC35F5, ATP1B3, KRABD2, TBL1XR1, ZNF432, MTCL2, MRTO4, GPATCH2L, TIMM50, MAGT1, DCAF16, ZNF429, GRIK2, NDUFS1, ZNF431, PRKAR2A, GTPBP10, PEX1, NASP, OSGEP, CTNNA2, RPS20, ACBD7, MCL1, MAVS, COX18, PGPEP1, VASH1, RBM39, TMEM170A, SYNJ2BP, RAD1, TCP11L1, RPL37A, KAT8, POLR1B, ZNF566, NUP155, PHACTR4, ANKRD46, PHAX, INIP, PPP1R12B, GPSM2, METTL2B, ZNF570, KIAA1143, ATF7IP, H2AZ2, NMT2, SANBR, ZNF460, RBSN, LSM11, C2CD5, ARL10, NUP43, SLC4A8, C11orf58, ZNF562, CADPS, SPRING1, UBE2D3, CERS4, POMK, MRPS21, ZNF320, PANK3, LINC02210-CRHR1, PXMP4, FLNA, ACSL6, XPOT, PTPRZ1, ZNF780B, RIF1, TAF1D, FGF13, ZNF611, EIF2AK2, ZNF793, ZNF714, METTL2A, LYRM7, TIMM10B, DFFA, FKBP3, STUM, RAB11FIP4, ZNF83, ADAM19, BOK, SERBP1, ZNF529, GRIA2, ZNF140, TFDP2, GGA2, SDC3, POLR1A, FYTTD1, HDIP1, ZNF528, ZNF91, VPS53, EXOSC6, RBM5, RNFT2, SLC66A1, ZNF587, TRMT10B, DRAXIN, GATD1, ZNF264, ZBTB25, THOC5, CRYZL1, XIAP, PRKCSH, ZNF688, ZNF708, UGGT1, CCDC88A, AP4S1, AGO3, GFOD2, GVQW3, RSL1D1, MSANTD3-TMEFF1, CRLF3, GOLGA3, DMAC2L, PSMD12, RPAP2, ALDH6A1, LONP2, COX7B, LRRFIP2, GTF2IRD2, ZNF382, SSR3, NTRK2, DMTF1, EIF2S3, MRPL30, ZNF250, ZNF638, RPS29, SRP9, ZNF607, MASP2, APAF1, PAFAH1B1, CS, PUM2, PGS1, MRPL42, SNX1, SUGT1, PAICS, SIK2, AGTPBP1, NDUFC2, ZNF814, CEP170, ZNF706, SYT11, SEC61A1, GRSF1, WDR12, IFNAR2, ZNF554, FRRS1L, N4BP2L2, RPL28, YIPF4, RRP36, TRUB2, ENSA, CD46, RBM3, TOP3A, POFUT4, UBXN2A, SNRPD3, CCNYL1, CAND1, GPLD1, DNAJC24, HYCC2, PPIA, FBXL4, ATG14, GNB4, GABRA3, RPL27A, METTL6, ARPP21, ZNF439, ENAH, ICA1L, SLC20A2, RPS19, SGTB, TRIM65, LNPK, ANAPC16, ARIH1, MYO10, SLITRK5, ZNF84, GNL3L, MRPS30, OGA, RPA3, MEAF6, ZFP30, ACOX1, STEEP1, FEN1, PRIM1, SLC35E3, MRI1, FCF1, MDM2, CMC2, ARSA, ZNF417, SLC25A3, MICOS10, ZNF440, TIAL1, NOP58, CENPC

Column: NIHMS1846970-supplement-7.xlsx-eSites_annotated-Gene
Caption: cis-edQTLs from prenatal samples, and 2,066 cis-edQTLs from postnatal samples at FDR < 5% (**Table S6**)
Genes (422): STX2, ZNF570, RBBP4, CRK, EXOSC2, KHDRBS3, WDR33, ENSA, MPPED2, ZNF839, PAFAH1B1, RUNX1T1, SLC25A16, PCSK7, SYNJ2BP, LRRC7, PUM2, MAP4K4, FAT3, GPHN, ENOX1, CYCS, PEX26, NRG3, SNRPD3, TMOD3, MRPS21, PHAX, DPY19L2, CEP170, TOP6BL, RNFT2, SLAIN1, NUP93, NASP, ADCY2, PSMB2, NMT2, GABRA3, ZNF483, GRB2, NEDD4L, ZNF326, KAZN, XPOT, HSPD1, CERS4, TMEM50B, CACNA1C, ZNF283, ADAM22, MCM4, ZNF587, UNC5D, SUGT1, ZNF417, MEF2C, RTL6, CD46, TRMT9B, ZEB2, MAP2, NELL2, ZNF439, UCHL1, MYT1L, PIP5K1C, ANAPC16, PSMD12, AZI2, LYRM7, TRUB2, KLHL23, PRXL2A, FADS1, CTSB, LGALS8, FTL, ELP2, CELF1, DSCAM, TAFA1, CSMD1, RPL14, VHL, PSPC1, INTS7, ZNF382, ZNF555, MDM4, ABHD18, ABCA5, FAM120B, ZNF814, SEPTIN2, GATD1, FTO, RPL34, GRIK2, EXT2, CLASP2, ZNF83, TSPAN14, RALYL, EIF2AK2, TASOR, ZNF793, GNB4, RPL7L1, MRPL42, ANKRD10, NDUFV3, ZNF124, CLASP1, RAB15, RPL37A, PHACTR1, MICU2, GNG4, OSGEP, SLC25A3, LSM11, YARS2, IQCB1, RPAIN, ZNF264, RASA1, PEX13, DOCK4, DNAH10, C11orf42, TANGO2, CCSER2, SLC44A5, CPNE1, ACTB, FGF12, NUP155, TMTC1, CNOT12, ZYG11B, DFFA, TMEM14A, TENM4, ZNF714, SON, LDB2, AUTS2, ATRNL1, SLC25A23, TRIM69, ATPSCKMT, GPX4, NOP58, CHCHD7, ZNF43, CRCP, NRXN1, H2AZ2, TADA2A, ANKRD36, PAICS, RFPL1, GCFC2, ZNF320, FAM20B, ABI1, TOR1B, SOAT1, CFAP126, POM121, SHISA9, SHTN1, PURG, SOX5, RALGAPA1, TGOLN2, PGAM5, HOOK3, ANKS1B, SSBP2, SLC20A2, ATG14, OGA, ANAPC5, CELF2, NUP43, PGPEP1, CADM1, ZNF329, ZNF14, RO60, IGF1R, SLC35E2B, RNF24, GSR, ZNF557, GDPD1, ZNF280D, ERC1, C14orf132, IL17RB, COL4A2, ZSCAN21, AK3, PGS1, DLG2, NEGR1, RRP36, EIF3M, ZNF626, ZSWIM6, ZNF568, GRM5, ZNF708, NKAIN2, GPATCH2L, SLC8A1, SDHAF4, INIP, LSAMP, PGAP6, R3HDM1, SATB2, TRIM9, ZNF431, FMNL2, KIDINS220, ANKRD42, ADD2, PDE4B, SPRING1, TMEM108, MFSD12, RBSN, LRP1B, TUBG2, ELAPOR1, ZNF611, EIF3F, CNR1, APPL2, ITGAV, FZD3, TIAL1, SRP9, HNRNPC, ADGRL3, TRAF6, ABI2, SLC12A6, DDX42, PPP3CA, MFN1, DRAXIN, ATXN3, GLRB, ZNF713, CAND1, RNF130, SETBP1, ZNF780B, NXPE3, ZNF69, GATC, DCAF11, FRMD4A, ATM, N4BP2L2, KLHL11, MAPK8, ZNF841, MVD, ACBD7, SRRM4, RPL30, AKAP12, ZDHHC20, ZNF528, C11orf58, TBL1XR1, SKI, ENAH, TNPO1, VASH1, FBXL20, SLC35D4, CCDC88A, NDUFA9, RIPOR2, VPS41, CLPX, CTNNA2, METTL2A, SUN1, ZNF234, GABRB3, CNTN1, TEKTIP1, NLGN1, GFPT1, MDM2, AGO3, METTL16, LRRTM4, PPP2R2B, TIMM50, GPM6A, TNRC6A, CTTNBP2, ZNF224, NUP88, RPS20, HAPSTR1, RPL23, CHTOP, TENM2, ZNF551, CEBPZOS, CDK13, CCSER1, LZIC, EIF4E, PBX1, DCAF16, RAB2B, ARPP21, ZNF706, ERBB4, TTLL7, TUBA1B, PTPRD, PEX1, RBFOX1, SPAG9, NALF1, AP1M1, CANX, NICN1, PCDH9, NAP1L1, UBXN7, UBXN2A, PHTF1, STAG3, FGF14, RFX3, MRPS11, ARPIN, POLR2D, RPL13, GJC1, MED28, USP34, CBR4, LINC02210-CRHR1, MED21, PRIM1, TPPP, GTF2H3, UBC, CTNND2, ZNF91, PRH1-TAS2R14, MAVS, FLRT2, ATF7IP, KATNBL1, ADGRB3, NDUFS1, HYCC2, GRIA1, FRRS1L, YIPF4, DNM1L, BLTP1, PLEKHA5, ATP1A2, SLC35F5, XIAP, CADM2, TRIM2, CRYZL1, WSB1, ZNF566, NDUFB1, ZNF562, DLGAP1, GSTA4, AP4S1, NFIA, COA7, ADAR, UGGT1, SANBR, ZSCAN30, ZNF154, TMPO, ROBO2, TXNDC15, KCNQ5, NAA16, SPIN1, NEIL1, VKORC1L1, ZNF432, VPS4A, NOP53, ZNF578, JHY, ANK3, CSAD, DMTF1, RIF1, SSR3, AMZ1, HIVEP2, ZNF554, CRIPT, GRIA2, BRI3BP, SMG5

Column: NIHMS1846970-supplement-7.xlsx-Summary-Unnamed_12
Caption: cis-edQTLs from prenatal samples, and 2,066 cis-edQTLs from postnatal samples at FDR < 5% (**Table S6**)
Genes (309): CLASP2, XIAP, PPP2R2B, ZNF814, CCSER2, GCFC2, ZNF714, TRMT9B, MVD, EIF2AK2, ZNF154, RBBP4, POLR2D, EIF3F, GPHN, RNF130, ZEB2, PGPEP1, H2AZ2, ZNF528, ROBO2, R3HDM1, RIPOR2, TNPO1, ZNF578, VKORC1L1, GSTA4, FLRT2, NKAIN2, UNC5D, SUN1, CACNA1C, SDHAF4, ZNF264, GATD1, TGOLN2, DLGAP1, ZNF568, MED21, ARPIN, CTNND2, SON, AGO3, ADGRB3, MED28, CNR1, SLC35E2B, NMT2, TUBA1B, UBC, EIF3M, ZNF708, FADS1, C11orf42, ZNF839, GPX4, N4BP2L2, GATC, MAP2, ATM, USP34, FTL, MYT1L, ZNF83, DNM1L, XPOT, GJC1, RO60, TIAL1, CD46, ENAH, NUP88, TRIM2, PTPRD, RFPL1, DDX42, AK3, CRK, DCAF16, DMTF1, MDM4, ACBD7, HSPD1, KCNQ5, TOR1B, VPS4A, DNAH10, PSMB2, ZNF224, PSMD12, SLC25A23, AKAP12, TBL1XR1, GRIA1, GRM5, BRI3BP, ZNF483, ZNF417, WSB1, PRXL2A, ATXN3, ZNF554, ZDHHC20, CELF1, MDM2, CCSER1, ANK3, CHCHD7, CERS4, SRP9, LGALS8, CCDC88A, SOX5, ZNF432, HIVEP2, ZNF43, LRRTM4, LZIC, LRRC7, FAM120B, ZNF706, NRXN1, RNFT2, ZNF587, ADAR, SLC25A3, CRCP, TOP6BL, CEP170, CAND1, SSR3, KLHL23, ERBB4, SLC25A16, YIPF4, SHTN1, MAVS, RPL37A, ZNF326, PGAM5, GSR, KLHL11, SOAT1, ATG14, DOCK4, RAB15, ITGAV, RPL30, CELF2, ZNF124, PGAP6, TMEM108, MEF2C, SLC35F5, C14orf132, CTNNA2, RALYL, RPL14, RBFOX1, FRRS1L, PGS1, FGF14, ZNF557, TPPP, MAP4K4, NICN1, FBXL20, NASP, SHISA9, NALF1, ABI2, ATRNL1, SSBP2, PAFAH1B1, GRIK2, TANGO2, AUTS2, TTLL7, ANAPC16, CADM2, ZNF570, ATP1A2, ZNF566, ZSCAN30, ELAPOR1, GPM6A, RBSN, CTSB, ZNF69, COL4A2, CLPX, SLC35D4, ZNF91, TXNDC15, CSAD, DLG2, TIMM50, GPATCH2L, SLC44A5, ACTB, GFPT1, MAPK8, TADA2A, SPRING1, CNTN1, PCDH9, ABHD18, HYCC2, NLGN1, INTS7, ADGRL3, DCAF11, TMTC1, LINC02210-CRHR1, RFX3, FRMD4A, GRB2, PRH1-TAS2R14, DFFA, TUBG2, LSAMP, ZNF431, LSM11, NAP1L1, TENM4, NRG3, MRPL42, TENM2, MRPS21, PIP5K1C, ARPP21, NOP53, GLRB, FZD3, DPY19L2, ZNF841, TRIM9, SLC20A2, RTL6, HNRNPC, BLTP1, CRIPT, ANKRD10, CRYZL1, STX2, GTF2H3, VPS41, TMPO, VHL, MFN1, NUP43, OGA, CHTOP, TMEM14A, NFIA, SNRPD3, RUNX1T1, GABRA3, NUP155, NXPE3, EXT2, CEBPZOS, MFSD12, IQCB1, SUGT1, PURG, POM121, CYCS, RPS20, NAA16, UGGT1, CTTNBP2, COA7, ZNF793, NDUFS1, ZNF713, LYRM7, ZNF551, TMEM50B, ANKRD36, RPL7L1, SPIN1, APPL2, CPNE1, ANKS1B, PUM2, FAM20B, GRIA2, GNG4, ZSWIM6, PHTF1, ATF7IP, KATNBL1, CSMD1, UCHL1, ABCA5, ZNF439, HAPSTR1, TMOD3, NDUFA9, PEX13, SLAIN1, RRP36, AP4S1, INIP, TRIM69, GABRB3, NDUFB1, NEGR1

Column: NIHMS1846970-supplement-7.xlsx-GWAS_colocalization-Refseq_gene
Caption: cis-edQTLs from prenatal samples, and 2,066 cis-edQTLs from postnatal samples at FDR < 5% (**Table S6**)
Genes (13): HAPSTR1, FAM120B, RPS29, FMNL2, CELF1, ZNF234, ZSWIM6, RBFOX1, CDH11, LRRC7, LRP8, SLC25A16, AP1M1

Column: NIHMS1846970-supplement-5.xlsx-SIRI_2-Gene
Caption: introns comprised ~80% of all hyper-edited sites with very few in coding regions (~0.24%) (**Table S4**)
Genes (557): RILPL1, ALKBH3, AGO3, ARID5B, PDE4B, ZNF490, LONP2, TXNDC15, CDH8, ZNF543, ITFG1, MAK, ZC3H14, USP45, PDSS2, SLC25A27, DMTF1, MLLT10, CDHR3, CDK14, RNASEH2C, ABR, FRRS1L, SEL1L3, STXBP5L, TMEM178B, LSAMP, CES4A, ITM2B, MAP4K5, ROBO1, ZNF14, RBX1, UBR3, NALF1, ATRX, EFR3B, NRG3, MFN1, CNTN1, MSRA, CCNY, SCD5, NDFIP1, HSD17B12, GABRB2, NLGN4Y, MDM2, SIK2, CCNH, MSI2, EIF2AK2, CWF19L1, TECPR2, DOCK10, PRELID2, RBFOX1, AP5B1, SYAP1, RTN1, TOM1L1, SDK1, GPCPD1, QKI, MEF2A, SYT1, YIPF4, MTA3, PPP1R9A, IMMP2L, EPB41L2, XPNPEP3, GPATCH8, RUSC2, MAGI1, PAFAH1B1, FZD4, RPF2, EPHA4, SCN8A, GRIA4, ANAPC5, AGAP1, GRSF1, TAB2, IGF2BP3, SYBU, NIPBL, PIP5K1C, SMARCA2, WDSUB1, POMK, GPC5, NUP43, ATM, ADCY2, WDFY3, ARAP3, SORBS1, VPS41, CCDC30, LZIC, KIAA1217, SPIN2A, CSGALNACT1, TMEM44, RPL24, HMG20A, ATP1A2, ZNF248, ATRNL1, YPEL1, FGF14, KIF1B, JAK1, DTNA, AHI1, LANCL2, PKP4, SIK3, LCOR, WIPF2, ATP2A2, CCBE1, YAF2, KLHL5, MED6, GCFC2, FAF1, CDH12, TCF12, ATG7, NAA16, SNTB2, SLC35F5, FOXRED2, TATDN3, KMT2E, DTWD1, GDAP1, EMID1, GABBR2, PTPRG, CSMD1, STRN3, HDAC9, NLK, NDUFV3, ARMC9, DDRGK1, RAPGEF4, GNB4, LYST, SASH1, PRRC2C, ATG14, MCF2L2, FUT9, CERS6, PKD2, REEP3, HMGB1, LDB2, DSCAM, CUL9, CLPB, TNR, TMEM163, FARS2, CDH3, ZNF44, PRR14L, ACOX1, SYN2, PPP6R2, GAB2, FAM171A1, SLC30A6, MED13, INVS, FRMD5, CDKL1, POU2F1, SLCO5A1, SNTG1, PLEKHH1, COL26A1, TASP1, MON2, ARHGAP26, KAZN, KCNQ5, LARS1, KCNV1, ARL10, PPARGC1A, PPM1K, TMEM132B, CSMD3, PEX5L, USP9Y, ARHGEF12, SNX32, RADIL, SSH2, RNF149, CBLB, RGS6, PPP1R12B, ABI2, PDE6B, COL5A3, FOCAD, PIGN, MAPRE2, CHKA, PEX26, PHF20, TMEM132D, DCTN6, JMY, MMP16, RGS20, BIRC6, TYRO3, AMBRA1, R3HDM2, FHIT, FMNL2, EVI5, PRKCE, CENPP, VSNL1, LRRFIP2, AKT3, ADAMTS9, ANK3, HIP1, MED28, ANKRD13C, CATSPERG, TRIM37, SYNE1, GPM6B, IL1RAPL1, SEMA6D, PHACTR1, AEBP2, PBX4, ITSN2, RIMS2, MCL1, CYP20A1, FAM20B, ST6GALNAC5, SDHC, STRN, KIF1C, AAK1, PRDM2, ASTN2, CABP1, NDUFS1, EXOC6, TXN2, DNAJC6, IGF2BP2, WNK1, MEX3B, RYR2, TENM4, NEBL, MRPS10, GNAQ, SYN3, EIF2S3, ST6GALNAC3, N4BP2L2, CAMKMT, GRM5, FRMPD4, TBC1D5, SUN1, MYH9, LMNA, ING5, RNF175, CDC27, NBEA, CLMP, ZNF451, JAM3, GIPC2, SENP6, C2CD5, KIAA0825, GTF3C6, XIAP, CASP8, HOOK3, GABPB2, PPCDC, DLGAP2, GRIN2A, BRWD1, RBFOX3, TJP1, PSME4, KCTD16, ASH2L, PRDM14, RNFT2, SIPA1L1, SLC33A1, SLC25A12, NEGR1, HGSNAT, PLXNA4, PSMB2, RAPGEF5, FMN2, RASAL2, SPON1, UPP1, SLC9A7, RAI14, MRPL42, POLR1A, RGS7, MTMR7, FERMT2, CAMSAP2, ZNF101, INPP1, TATDN1, DLC1, KCTD1, FGF13, CHRM3, CADM2, RPH3A, NRXN3, GABRG3, APBB2, RAB27B, DIP2B, KHDC1, INPP4A, CCDC57, RCOR3, WDR88, PLA2G4C, OSBP2, OSBPL8, GABRB1, ASXL3, ADAM22, PPP3CA, ANKIB1, CNTNAP2, PPM1L, GALNT15, FKBP3, SPAG9, ASAP1, PPHLN1, PSPC1, KCNMA1, XRCC5, GSK3B, GPHN, ZNF304, KIAA0930, TMTC2, PLS1, CTSB, MMD2, MYO5A, ANKRD36, ADK, SANBR, GK5, GLUD1, NUP98, GALNTL6, GDPD1, XKR6, OSBPL6, SPOCK3, LRP1B, PDS5B, MTERF1, ZBTB4, TNRC6B, CTNND2, MED4, ANKDD1A, NTRK2, NKAIN2, CFAP36, KAT6B, PCDH9, MAML2, SMARCA4, PRKAG2, XPOT, LATS1, GRID2, UBXN4, GPALPP1, SETD5, OXR1, CDC42BPA, CDH18, PLCL1, GIT2, TAOK3, PRSS12, PRKG1, FUT8, EXOC6B, STXBP3, CDC73, FAAH2, PCDH11X, CRYL1, MTUS1, DPY19L4, HERC1, DMD, DLGAP1, PTK2, AP4S1, RND1, ZZZ3, ASIC2, BTBD9, SLC35F3, PWWP2A, NFAT5, PDE1A, PLCB1, ZNF431, MYCBP2, NUMB, VPS13B, BCKDHB, COG5, TNRC6A, CHSY3, MAVS, EHBP1, EPS15, NINL, GPR155, PGD, CDH11, MAST2, BCAS3, SLC25A16, TRIM2, RSPH3, DPP10, SGK3, CPEB4, NCAM2, ACYP2, KHDRBS2, SLC1A2, PLXDC2, EPB41L1, PRKCA, ARHGAP44, EIF4EBP1, TRIM9, HECTD1, SGCZ, MFSD11, SMYD3, CNTNAP4, ANKRD17, PRICKLE2, MAST4, VGLL4, NSMCE2, RPAP2, FZD3, MYT1L, TRAPPC9, RABGAP1, DRC2, UBE2E2, DOCK3, LUZP2, OLFM2, LZTS3, CDH10, RBBP4, KSR2, PRKAR2B, DENND1A, SGCD, ERI1, MKLN1, SLC23A2, DARS2, CYCS, SLC4A8, ZSWIM6, LYRM7, SMARCA1, KIF13A, BRINP3, BTRC, ZNF793, CTNNA2, TANGO6, SUPT3H, PPP2R2B, GRIK1, DFFA, TTC17, ZFYVE16, RNF115, AGBL4, NPAS3, ETV6, DLGAP4, SEC14L5, ABCA5, FGF12, ABLIM1, SORCS1, HSPA4L, EML6, ASXL1, NUP210L, GM2A, KCNIP4, SPPL2A, CAND1, CACNA2D3, PRKCB, PIK3CB, GRIK2, USP33, ERBB4, LRFN5, ZNF675, CNTN5, EXD3, ATXN1, RASA1, PPM1F, PRICKLE1, MAPK1, RPS20
